Gene lists read by software from the paper's tables and supplementary files (Rummagene). Names were converted to human gene symbols, whatever the organism studied; row order is not kept.

Genes (36): CCR2, CCR7, CD14, CD19, CD24, CD38, CD3D, CD4, CD40, CD80, CD86, CD8A, CEACAM8, CR2, CXCR5, ENTPD1, FAS, FCER1A, FCGR3A, HLA-DRA, IL2RA, IL3RA, IL7R, ITGAM, ITGAX, KLRG1, MME, NCAM1, NRP1, PDCD1, PTPRC, SIRPA, SLAMF7, TFRC, THBD, TNFRSF17
Column: elife-63632-supp6.xlsx-Table_6_-_ICICLE_Ab-Ensemble_Gene_Id
Caption: sequencing reaction. We performed ICICLE-seq on a leukapheresis-purified PBMC sample using a 46-antibody panel (**Supplementary file 6**)  Antibody-oligo conjugates (BioLegend TotalSeq-A) used for ICICLE-seq and TEA-seq experiments to label peripheral blood mononuclear cell cell types

Genes (5): CD14, CD19, FUT4, NCAM1, PTPRC
Column: elife-63632-supp1.xlsx-Table_1_-_Bead_Abs-Target
Caption: the same extent as FACS-based depletion. Staining and flow cytometry using an eight-antibody panel (**Supplementary file 1**)  Antibody-fluorophore conjugates used to characterize peripheral blood mononuclear cell cell-type abundance by flow cytometry before and after anti-CD15 bead-based neutrophil depletion

Paper: PMC8034981
